Paper: PMC7955035
Gene lists read by software from the paper's tables and supplementary files (Rummagene). Names were converted to human gene symbols, whatever the organism studied; row order is not kept.

Column: 41467_2021_21957_MOESM6_ESM.xlsx-Figure_2b-Upstream_Regulator
Genes (35): CCND1 E2F3 EGR1 EPAS1 ERG ETV6 HIF1A ID3 JUN KLF2 KLF3 KLF4 MECOM MEF2A MEF2C MRTFA MYOCD MYOD1 NFKBIA NOSTRIN NOTCH1 NOTCH3 PPARGC1A PPARGC1B RUNX2 SOX1 SOX2 SOX3 SOX4 SP1 TCF4 TCF7L2 TEAD4 WT1 YAP1

Column: 41467_2021_21957_MOESM3_ESM.xlsx-ChIPqPCR_validation-PGC1a
Caption: Supplementary Data 1
Genes (14): ACADL ACOX1 ASIC2 CD36 CSMD1 ESRRA GAPDH HPCAL1 KLB LRBA PSD4 SULT2A1 TMEM178B ZFPM2
